Paper: PMC9205630 (part 1 of 4)
Source: Rummagene, which extracts columns of genes from supplementary tables. Genes are given as human symbols even where the study used another organism, and not in the table's order.

Column: Table_2.xlsx-TNFb_Family_Member-gene_name
Caption: Click here for additional data file
Genes (17): TNFRSF10C, TNFRSF10D, TNFRSF11B, TNFRSF13C, TNFRSF17, TNFRSF1A, TNFRSF1B, TNFSF10, TNFSF11, TNFSF12, TNFSF13, TNFSF13B, TNFSF14, TNFSF15, TNFSF4, TNFSF8, TNFSF9

Column: Table_2.xlsx-TGFb_Family_Member-gene_name
Caption: Click here for additional data file
Genes (32): ACVR1B, ACVR1C, ACVR2A, ACVR2B, ACVRL1, BMP1, BMP2, BMP3, BMP4, BMP6, BMP8A, BMP8B, BMPR1A, BMPR2, GDF10, GDF11, GDF15, GDF7, GDF9, INHBA, INHBB, INHBC, INHBE, LEFTY1, LEFTY2, NODAL, TGFB1, TGFB2, TGFB3, TGFBR1, TGFBR2, TGFBR3

Column: Table_2.xlsx-NaturalKiller_Cell_Cytotoxicity-gene_name
Caption: Click here for additional data file
Genes (113): ARAF, BID, BRAF, CASP3, CD244, CD247, CD48, CHP1, CSF2, FAS, FASLG, FCER1G, FCGR3A, FCGR3B, FYN, GRB2, GZMB, HCST, HLA-A, HLA-B, HLA-C, HLA-E, HLA-G, HRAS, ICAM1, ICAM2, IFNA14, IFNAR1, IFNAR2, IFNG, IFNGR1, IFNGR2, ITGAL, ITGB2, KIR2DL1, KIR2DL3, KIR2DL4, KIR2DS4, KIR3DL1, KIR3DL2, KLRC1, KLRC2, KLRC3, KLRD1, KLRK1, KRAS, LAT, LCK, LCP2, MAP2K1, MAP2K2, MAPK1, MAPK3, MICA, MICB, NCR1, NCR3, NFAT5, NFATC1, NFATC2, NFATC3, NFATC4, NRAS, PAK1, PIK3CA, PIK3CB, PIK3CD, PIK3CG, PIK3R1, PIK3R2, PIK3R3, PIK3R5, PLCG1, PLCG2, PPP3CA, PPP3CB, PPP3CC, PPP3R1, PPP3R2, PRF1, PRKCA, PRKCB, PRKCG, PTK2B, PTPN11, PTPN6, RAC1, RAC2, RAC3, RAF1, SH2D1A, SH2D1B, SH3BP2, SHC1, SHC2, SHC3, SHC4, SOS1, SOS2, SYK, TNFRSF10A, TNFRSF10B, TNFRSF10C, TNFRSF10D, TNFSF10, TYROBP, ULBP1, ULBP2, ULBP3, VAV1, VAV2, VAV3, ZAP70

Column: Table_2.xlsx-Interleukins-gene_name
Caption: Click here for additional data file
Genes (19): CXCL8, IFNL1, IL11, IL12A, IL13, IL17B, IL19, IL1A, IL1B, IL20, IL22, IL26, IL34, IL36A, IL37, IL4, IL6, IL6ST, TXLNA

Column: Table_2.xlsx-Interleukins_Receptor-gene_name
Caption: Click here for additional data file
Genes (16): CXCR1, CXCR2, IL10RB, IL12RB2, IL13RA1, IL17RA, IL17RD, IL1R1, IL1R2, IL20RA, IL27RA, IL31RA, IL33R, IL5RA, IL6R, IL7R

Column: Table_2.xlsx-Interferons-gene_name
Caption: Click here for additional data file
Genes (5): IFNA14, IFNAR2, IFNG, IFNGR1, IFNGR2

Column: Table_2.xlsx-Cytokine_Receptors-gene_name
Caption: Click here for additional data file
Genes (227): ACKR2, ACKR3, ACKR4, ACVR1B, ACVR1C, ACVR2A, ACVR2B, ACVRL1, ADIPOR1, ADIPOR2, ADRB1, ADRB2, ANGPT1, ANGPT4, ANGPTL1, ANGPTL4, ANGPTL6, AR, AVPR1A, AVPR2, BMPR1A, BMPR2, BRD8, C3AR1, C5AR1, C5AR2, CALCRL, CCR1, CCR10, CCR3, CCR4, CCR5, CCR6, CCR7, CCR8, CCR9, CCRL2, CD40, CMKLR1, CRHR2, CRIM1, CRLF1, CRLF2, CRLF3, CSF1R, CSF2RA, CSF2RB, CSF3R, CX3CR1, CXCR3, CXCR4, CXCR5, CXCR6, CYSLTR1, CYSLTR2, ENG, EPOR, ESR1, ESR2, ESRRA, ESRRB, FGFR1, FGFR2, FGFR3, FGFR4, FGFRL1, FLT1, FLT3, FLT4, FPR1, GALR2, GHSR, GIPR, GLP1R, GPER1, GPR33, HTR3A, IFNAR1, IFNAR2, IFNGR1, IFNGR2, IFNLR1, IGF1R, IGF2R, IL10RA, IL10RB, IL11RA, IL12RB1, IL12RB2, IL13RA1, IL15RA, IL17RA, IL17RB, IL17RC, IL17RE, IL18R1, IL18RAP, IL1R1, IL1R2, IL1RAP, IL20RA, IL20RB, IL21R, IL22RA1, IL23R, IL27RA, IL2RA, IL2RB, IL2RG, IL31RA, IL33R, IL36R, IL3RA, IL4R, IL5RA, IL6R, IL7R, IL9R, INSR, LEPR, LGR4, LGR6, LTB4R, LTB4R2, LTBR, MC1R, MCHR1, MET, MPL, NGFR, NPR3, NR1D1, NR1D2, NR1H2, NR1H3, NR1I2, NR1I3, NR2C1, NR2C2, NR2E3, NR2F6, NR3C1, NR3C2, NR4A1, NR4A2, NR5A1, NR5A2, NR6A1, NRP1, NRP2, OGFR, OPRD1, OPRL1, OSMR, OXTR, PGRMC2, PLAUR, PLXNA1, PLXNA2, PLXNA3, PLXNA4, PLXNB1, PLXNB2, PLXNB3, PLXNC1, PLXND1, PPARA, PPARD, PPARG, PRLR, PTGDR, PTGDR2, PTGER2, PTGER3, PTGER4, PTGFR, PTH1R, PTH2R, RARA, RARB, RARG, ROBO1, ROBO3, RORA, RORB, RORC, RXFP1, RXFP2, RXRA, RXRB, S1PR1, S1PR2, SDC1, SDC2, SDC3, SDC4, SORT1, TGFBR1, TGFBR2, TGFBR3, THRA, THRB, TIE1, TNFRSF10A, TNFRSF10B, TNFRSF10D, TNFRSF11A, TNFRSF12A, TNFRSF13B, TNFRSF13C, TNFRSF14, TNFRSF17, TNFRSF18, TNFRSF19, TNFRSF1A, TNFRSF1B, TNFRSF21, TNFRSF25, TNFRSF4, TNFRSF6B, TNFRSF8, TNFRSF9, TSHR, TUBB3, VDR, VIPR1, XCR1

Column: Table_2.xlsx-Cytokines-gene_name
Caption: Click here for additional data file
Genes (259): ADA2, ADM, ADM2, AIMP1, AMH, ANGPTL7, AREG, ARTN, AZU1, BDNF, BMP1, BMP2, BMP3, BMP4, BMP6, BMP8A, BMP8B, BTC, C3, C5, CALCB, CAMP, CAT, CCL1, CCL14, CCL18, CCL19, CCL2, CCL20, CCL22, CCL23, CCL24, CCL25, CCL27, CCL28, CCL3, CCL3L3, CCL4, CCL4L2, CCL5, CD320, CD40LG, CD70, CDNF, CHGA, CKLF, CLCF1, CLEC11A, CMTM1, CMTM3, CMTM4, CMTM5, CMTM6, CMTM7, CMTM8, CNTF, CORT, CSF1, CSF2, CSHL1, CSPG5, CTF1, CTSG, CXCL1, CXCL10, CXCL11, CXCL12, CXCL16, CXCL2, CXCL3, CXCL5, CXCL6, CXCL8, CXCL9, DEFB1, EBI3, EDN1, EDN2, EDN3, EGF, ENDOU, EPO, EREG, ESM1, FAM3B, FAM3C, FAM3D, FASLG, FGF11, FGF13, FGF14, FGF17, FGF2, FGF22, FGF9, FIGNL2, FLT3LG, GDF10, GDF11, GDF15, GDF7, GDF9, GH1, GHRL, GMFB, GMFG, GNRH1, GNRH2, GPI, GREM2, HAMP, HBEGF, HDGF, HDGFL3, HGF, IFNA14, IFNG, IFNL1, IGF2, IL10, IL12A, IL13, IL15, IL16, IL17B, IL17C, IL17D, IL18, IL19, IL1A, IL1B, IL1RN, IL2, IL20, IL22, IL23A, IL24, IL26, IL27, IL32, IL34, IL36A, IL37, IL4, IL6, IL6ST, IL7, INHBA, INHBB, INHBC, INHBE, INSL3, JAG1, JAG2, KL, LEFTY1, LEFTY2, LHB, LIF, LRSAM1, LTA, LTB, LTBP1, LTBP2, LTBP3, LTBP4, MANF, MDK, MIF, MYDGF, NAMPT, NENF, NMB, NODAL, NPPA, NRG1, NRG2, NRG4, NRTN, NUDT6, OGN, OSGIN1, OSM, OXT, PDGFA, PDGFB, PDGFC, PDGFD, PDGFRA, PDGFRB, PENK, PF4, PF4V1, PGF, PLAU, PMCH, PNOC, POMC, PPBP, PSPN, QRFP, RABEP1, RABEP2, RETN, RLN1, RLN2, RLN3, RNASE2, S100A6, SBDS, SCGB3A1, SCT, SECTM1, SEMA3A, SEMA3B, SEMA3C, SEMA3D, SEMA3G, SEMA4B, SEMA4C, SEMA4D, SEMA4F, SEMA4G, SEMA5A, SEMA5B, SEMA6A, SEMA6B, SEMA6C, SEMA7A, SLIT1, SPP1, TG, TGFA, TGFB1, TGFB2, TGFB3, TNC, TNFSF10, TNFSF11, TNFSF12, TNFSF13, TNFSF13B, TNFSF14, TNFSF15, TNFSF4, TNFSF8, TNFSF9, TOR2A, TRH, TSLP, TYMP, UCN, UTS2, UTS2B, VEGFA, VEGFB, VEGFC, XCL1, XCL2

Column: Table_2.xlsx-Chemokine_Receptors-gene_name
Caption: Click here for additional data file
Genes (45): ACKR2, ACKR3, ACKR4, C5AR1, C5AR2, CCR1, CCR10, CCR3, CCR4, CCR5, CCR6, CCR7, CCR8, CCR9, CCRL2, CMKLR1, CX3CR1, CXCR1, CXCR2, CXCR3, CXCR4, CXCR5, CXCR6, CYSLTR1, CYSLTR2, FPR1, FPR2, GPR33, LTB4R, LTB4R2, PLAUR, PLXNA1, PLXNA2, PLXNA3, PLXNA4, PLXNB1, PLXNB2, PLXNB3, PLXNC1, PLXND1, PTAFR, PTGDR2, ROBO1, ROBO3, XCR1

Column: Table_2.xlsx-Chemokines-gene_name
Caption: Click here for additional data file
Genes (67): C3, C5, CAMP, CCL1, CCL14, CCL18, CCL19, CCL2, CCL20, CCL22, CCL23, CCL24, CCL25, CCL27, CCL28, CCL3, CCL3L3, CCL4, CCL4L2, CCL5, CKLF, CTSG, CXCL1, CXCL10, CXCL11, CXCL12, CXCL16, CXCL2, CXCL3, CXCL5, CXCL6, CXCL8, CXCL9, DEFB1, EDN1, EDN2, EDN3, FGF2, PF4, PF4V1, PLAU, PPBP, PROK2, RNASE2, SBDS, SEMA3A, SEMA3B, SEMA3C, SEMA3D, SEMA3G, SEMA4A, SEMA4B, SEMA4C, SEMA4D, SEMA4F, SEMA4G, SEMA5A, SEMA5B, SEMA6A, SEMA6B, SEMA6C, SEMA7A, SLIT1, TNC, TYMP, XCL1, XCL2

Column: Table_2.xlsx-Antigen_Processing-Gene_name
Caption: Click here for additional data file
Genes (115): ADRM1, AP3B1, B2M, CALR, CANX, CD1A, CD1B, CD1C, CD1D, CD1E, CD209, CD4, CD74, CD8A, CD8B, CIITA, CREB1, CTSB, CTSE, CTSL, CTSS, ERAP1, ERAP2, FCER1G, FCGRT, HFE, HLA-A, HLA-B, HLA-C, HLA-DMA, HLA-DMB, HLA-DOA, HLA-DOB, HLA-DPA1, HLA-DPB1, HLA-DQA1, HLA-DQA2, HLA-DQB1, HLA-DRA, HLA-DRB1, HLA-DRB5, HLA-E, HLA-F, HLA-G, HSP90AA1, HSP90AB1, HSPA1A, HSPA1B, HSPA1L, HSPA2, HSPA4, HSPA5, HSPA6, HSPA8, ICAM1, IFI30, IFNA14, KIR2DL1, KIR2DL3, KIR2DL4, KIR2DS4, KIR3DL1, KIR3DL2, KIR3DL3, KLRC2, KLRC3, KLRC4, KLRD1, LGMN, LTA, MICA, MICB, MR1, NFYA, NFYB, NFYC, PDIA3, PROCR, PSMB8, PSMC1, PSMC2, PSMC3, PSMC4, PSMC5, PSMC6, PSMD1, PSMD10, PSMD11, PSMD13, PSMD14, PSMD2, PSMD3, PSMD4, PSMD5, PSMD6, PSMD7, PSMD8, PSME1, PSME2, PSME3, RELB, RFX5, RFXANK, RFXAP, SEM1, TAP1, TAP2, TAPBP, TAPBPL, TRPC4AP, UBR1, UBXN1, ULBP1, ULBP2, ULBP3

Column: Table_4.xlsx-DC_diff-gene_name
Caption: Click here for additional data file
Genes (1239): ABI3, ABRACL, ACAA1, ACAP2, ACTB, ACTG1, ADAM10, ADAR, ADGRE1, ADM, AFF4, AFTPH, AGPAT2, AGTRAP, AHNAK, AIF1, AIMP1, AKAP13, AKAP9, AKIRIN2, AKR1A1, ANAPC13, ANKRD11, ANP32B, ANXA1, ANXA2, ANXA4, ANXA5, AOAH, AP2S1, AP3B1, AP3S1, APBB1IP, APH1A, APLP2, APOBEC3A, APOBEC3C, APRT, ARAP2, AREG, ARF1, ARF5, ARF6, ARGLU1, ARHGAP30, ARHGDIA, ARHGDIB, ARID4A, ARID4B, ARL4A, ARL4C, ARL6IP1, ARL6IP5, ARPC1B, ARPC2, ARPC3, ARPC4, ARPC5, ARRDC3, ASAH1, ASGR1, ATF3, ATG2A, ATG3, ATP1A1, ATP2B1, ATP5F1D, ATP5F1E, ATP5MC2, ATP5MG, ATP5MJ, ATP5MK, ATP5PB, ATP5PF, ATP6AP2, ATP6V0B, ATP6V0E1, ATRX, AVPI1, B2M, B4GALT1, BACH1, BANF1, BASP1, BAX, BAZ1A, BAZ2B, BCL2A1, BCLAF1, BDP1, BID, BLOC1S1, BLTP1, BNIP3L, BOD1L1, BORCS7, BRI3, BRK1, BROX, BST2, BTF3, BTF3L4, BTG1, BTG2, BUD31, C11orf21, C12orf57, C19orf38, C1QA, C1orf162, C1orf56, C5AR1, C9orf78, CALCOCO2, CALHM6, CALM1, CALM2, CALR, CAPG, CAPZA1, CAPZA2, CAPZB, CARD16, CARD8, CASP1, CASP4, CAST, CAT, CBX3, CCDC12, CCDC85B, CCDC88C, CCL3, CCL3L1, CCL4, CCL4L2, CCL5, CCND3, CCNDBP1, CCNH, CCNI, CCNK, CCNL1, CCRL2, CCT5, CCT8, CD14, CD164, CD300E, CD37, CD3D, CD44, CD46, CD47, CD48, CD52, CD53, CD55, CD63, CD68, CD69, CD74, CD79B, CD83, CDA, CDC37, CDC40, CDC42, CDC42EP2, CDC42EP3, CDC42SE1, CDKN1A, CDKN1C, CDKN2D, CDV3, CEBPB, CEBPD, CFL1, CFLAR, CHCHD10, CHCHD2, CHD1, CHD8, CHD9, CHMP1B, CHMP2A, CHMP4B, CHP1, CIRBP, CIRSR, CITED2, CKB, CKS2, CLEC2B, CLEC7A, CLIC1, CLINT1, CLIP1, CLIP4, CLK1, CLTA, CMC1, CMC2, CMIP, CMTM6, CMTM7, CNBP, CNIH4, CNOT6L, COMMD6, COPA, COPE, CORO1A, CORO1B, COTL1, COX4I1, COX5A, COX5B, COX6A1, COX6B1, COX6C, COX7A2L, COX7B, COX7C, COX8A, COXFA4, COXFA4L3, CPNE1, CPQ, CPVL, CREBBP, CREBRF, CREM, CRIP1, CRLF3, CSGALNACT2, CSK, CSNK1A1, CSNK2B, CST3, CST7, CSTA, CSTB, CTDSP2, CTNNBL1, CTSB, CTSC, CTSD, CTSH, CTSL, CTSS, CTSW, CTSZ, CUX1, CWC25, CXCL16, CXCL2, CXCL8, CXCR4, CYBA, CYBB, CYC1, CYCS, CYFIP2, CYLD, CYRIB, CYTH4, CYTIP, DAZAP2, DBNL, DDA1, DDHD1, DDIT3, DDIT4, DDT, DDX24, DDX39B, DDX3X, DDX46, DDX5, DDX6, DEFA3, DEK, DENND10, DGUOK, DHX36, DHX9, DIAPH1, DIAPH2, DIPK2A, DNAJA1, DNAJB1, DNAJB14, DNAJC3, DNAJC7, DNAJC8, DNMT1, DOCK2, DOCK5, DOK2, DPEP2, DPYSL2, DST, DUSP1, DUSP10, DUSP2, DYNC1H1, DYNLL1, DYNLT1, EAF2, ECH1, EDF1, EEF1A1, EEF1B2, EEF1D, EEF2, EFHD2, EID1, EIF1, EIF1B, EIF2AK4, EIF3A, EIF3E, EIF3K, EIF4A2, EIF4A3, EIF4B, EIF4E, EIF4E2, EIF4G2, EIF5, EIF5A, ELF1, ELOA, ELOB, ELOC, EMILIN2, EML4, EMP3, ENO1, ENY2, EPC1, EPS8, ERGIC1, ERGIC3, ERH, ERN1, ERP29, ETF1, EVI2B, EVI5, EWSR1, EZR, FABP5, FAM110A, FAM120AOS, FAM133B, FAU, FBP1, FBXO34, FCER1G, FCGR2A, FCGR3A, FCGRT, FCN1, FEM1C, FERMT3, FFAR2, FGD2, FGL2, FGR, FIS1, FKBP1A, FKBP8, FMNL1, FNBP1, FNBP4, FNTA, FOSB, FOXO3, FTH1, FTL, FUBP1, FUS, FXR1, FYB1, FYN, G0S2, G3BP2, GABARAP, GABARAPL1, GADD45B, GAPDH, GBP1, GBP2, GDI2, GGNBP2, GHITM, GIMAP2, GLA, GLIPR2, GLRX, GLUL, GMFG, GNAI2, GNAS, GNB2, GNG11, GNG2, GNG5, GNLY, GOLGB1, GPBAR1, GPBP1, GPCPD1, GPR65, GPX4, GRB2, GRN, GRSF1, GSPT1, GSTK1, GSTP1, GTF2B, GTF3A, GZMA, GZMB, GZMH, H1-10, H2AJ, H2AZ1, H3-3A, H3-3B, HADHA, HBA1, HBA2, HBB, HBP1, HCAR3, HCK, HCLS1, HCST, HEBP2, HERPUD1, HES1, HEXIM1, HIF1A, HIGD2A, HINT1, HK1, HLA-A, HLA-B, HLA-C, HLA-DMA, HLA-DMB, HLA-DPA1, HLA-DPB1, HLA-DQA1, HLA-DQB1, HLA-DRA, HLA-DRB1, HLA-DRB5, HLA-E, HLA-F, HMGB1, HMGN2, HMGN3, HMOX1, HNRNPA0, HNRNPA1, HNRNPA2B1, HNRNPA3, HNRNPC, HNRNPDL, HNRNPH1, HNRNPH2, HNRNPH3, HNRNPK, HNRNPM, HNRNPU, HP1BP3, HSBP1, HSP90AA1, HSP90AB1, HSP90B1, HSPA1A, HSPA1B, HSPA5, HSPA6, HSPA8, HSPB1, HSPE1, HSPH1, ICAM1, ICAM3, ID2, IDS, IER2, IER3, IER5, IFI30, IFI6, IFIT2, IFITM2, IFITM3, IFNAR1, IFNGR1, IFNGR2, IGSF6, IK, IL10RA, IL1B, IL32, ING3, INSIG1, IQGAP1, IQGAP2, IQSEC1, IRAK3, IRF1, IRF7, ISG15, ITGA4, ITGB2, ITM2B, ITSN2, JAK1, JMJD1C, JTB, JUN, JUNB, JUND, KDELR2, KDM1B, KHDRBS1, KIF5B, KLF10, KLF11, KLF2, KLF3, KLF4, KLF6, KLRB1, KMT2C, KMT2E, KRAS, KRT10, LAMP2, LAMTOR2, LAMTOR5, LAP3, LAPTM4A, LAPTM5, LCOR, LCP1, LCP2, LDHA, LDHB, LEPROT, LGALS1, LGALS2, LGALS9, LILRA2, LILRA5, LILRB2, LIMD2, LIPA, LITAF, LMAN2, LNPEP, LPP, LRRFIP1, LRRK2, LSM3, LSM6, LSM8, LSP1, LST1, LTA4H, LTB, LY6E, LY86, LYL1, LYPD2, LYST, LYZ, M6PR, MACF1, MACROH2A1, MAFB, MAP1LC3B, MAP2K3, MAP3K1, MAP3K2, MAP4, MAPKAPK3, MARCKS, MARCKSL1, MARCO, MAT2B, MBD2, MBNL1, MCL1, MED28, MED29, MEF2C, MFSD1, MGAT1, MICOS10, MICOS13, MID1IP1, MIS18BP1, MKRN1, MMP24OS, MNDA, MORF4L1, MRPL18, MRPL33, MRPS15, MRPS21, MRPS35, MS4A4A, MS4A6A, MS4A7, MSL3, MSN, MT-ATP6, MT-CO1, MT-CO2, MT-CO3, MT-CYB, MT-ND1, MT-ND2, MT-ND3, MT-ND4, MT-ND4L, MTDH, MTHFS, MTMR6, MTPN, MTSS1, MXD1, MXI1, MYADM, MYCBP2, MYD88, MYH9, MYL12A, MYL12B, MYL6, MYLIP, MYO1F, MYO1G, N4BP2L2, NAA10, NAA38, NACA, NAGK, NAMPT, NAP1L1, NAPRT, NBPF14, NBPF19, NCF1, NCF2, NCOA4, NCOR1, NCOR2, NDFIP1, NDUFA11, NDUFA2, NDUFA3, NDUFB11, NDUFB2, NDUFB5, NDUFB7, NDUFB8, NDUFC2, NDUFS4, NDUFS5, NDUFS7, NECAP1, NEDD8, NEDD9, NFE2L2, NFKB2, NFKBIA, NFKBIZ, NICOL1, NIN, NIPBL, NKAP, NKG7, NKTR, NOP10, NOP53, NPM1, NR1D2, NR3C1, NR4A2, NRIP1, NSA2, NSRP1, NSUN6, NUCLEOLIN, NUFIP2, NUP214, NXF1, NXT1, OAZ1, OAZ2, OGFRL1, OSBPL8, OSER1, OSM, OSTF1, OTUD5, P2RX1, P2RY13, PABPC1, PABPC4, PAFAH1B1, PAK2, PAPOLA, PARL, PARP1, PARP14, PCBP1, PCBP2, PCGF5, PCM1, PCMT1, PDE4B, PDIA3, PDLIM2, PDPK1, PDXK, PECAM1, PEPD, PF4, PFDN5, PFN1, PGAM1, PGK1, PHACTR1, PHF19, PHF20, PHF3, PHIP, PHLDA2, PIK3AP1, PIK3R1, PILRA, PIM2, PIM3, PIN4, PKM, PKN2, PLAC8, PLAGL2, PLAUR, PLD4, PLEK, PLEKHA2, PLEKHO2, PLIN2, PLP2, PMAIP1, PMF1, PNN, PNPLA8, PNRC1, POLD4, POLR1D, POLR1F, POLR2L, POMP, POU2F2, PPBP, PPDPF, PPIA, PPIB, PPIP5K2, PPM1G, PPP1R11, PPP1R15A, PPP1R17, PPP4C, PPT1, PQBP1, PRDX1, PRDX6, PRELID1, PRKDC, PRP4K, PRPF40A, PRPF6, PRR13, PRRC2C, PRXL2C, PSAP, PSMA2, PSMA3, PSMA4, PSMA7, PSMB3, PSMB9, PSMC4, PSMD12, PSMD4, PSME1, PSME2, PSTPIP2, PTBP3, PTEN, PTGES, PTGES3, PTGS2, PTMA, PTP4A2, PTPN1, PTPN18, PTPN6, PTPRC, PUF60, PURB, PYCARD, RAB11FIP1, RAB1A, RAB20, RAB2A, RAB32, RAB5IF, RAB7A, RAB8A, RABL6, RAC1, RAC2, RACK1, RAE1, RALB, RAP1A, RAP1B, RAP2C, RASGEF1B, RB1, RBIS, RBM17, RBM25, RBM3, RBM39, RBM47, RBMX, RBP7, RBX1, REL, RELT, RESF1, RETN, RGCC, RGS18, RGS19, RGS2, RHOA, RHOB, RHOC, RHOG, RHOQ, RILPL2, RIOK3, RIPK2, RIPOR2, RLF, RNASEH2C, RNASET2, RNF126, RNF130, RNF144B, RNMT, RNPEP, ROCK1, RPL10, RPL10A, RPL11, RPL12, RPL13, RPL13A, RPL14, RPL15, RPL17, RPL18, RPL18A, RPL19, RPL21, RPL22, RPL22L1, RPL23, RPL23A, RPL24, RPL26, RPL27, RPL27A, RPL28, RPL29, RPL3, RPL30, RPL31, RPL32, RPL34, RPL35, RPL35A, RPL36, RPL36A, RPL37, RPL37A, RPL38, RPL39, RPL4, RPL41, RPL5, RPL6, RPL7, RPL7A, RPL8, RPL9, RPLP0, RPLP1, RPLP2, RPS10, RPS11, RPS12, RPS13, RPS14, RPS15, RPS15A, RPS16, RPS17, RPS18, RPS19, RPS2, RPS20, RPS21, RPS23, RPS24, RPS25, RPS26, RPS27, RPS27A, RPS27L, RPS28, RPS29, RPS3, RPS3A, RPS4X, RPS5, RPS6, RPS7, RPS8, RPS9, RPSA, RRBP1, RSL1D1, RSRC2, RTN3, RTRAF, RUFY1, RXRA, RYBP, S100A10, S100A11, S100A4, S100A6, S100A8, S100A9, SAFB2, SAMD8, SAMD9L, SAMHD1, SAMSN1, SAP18, SARAF, SAT1, SAT2, SBDS, SCAND1, SCIMP, SCRN1, SDCBP, SDHB, SEC11A, SEC14L1, SEC31A, SECTM1, SELENOH, SELENOK, SELENOW, SEM1, SENP6, SEPTIN6, SEPTIN7, SEPTIN9, SERF2, SERINC1, SERP1, SERPINA1, SERPINB9, SET, SETX, SF1, SF3B1, SFPQ, SFT2D1, SFT2D2, SGK1, SH3BGRL, SH3BGRL3, SH3GLB1, SH3KBP1, SHOC2, SIGLEC10, SIRAL2, SKAP2, SKIL, SLC11A1, SLC25A3, SLC25A36, SLC25A5, SLC25A6, SLC2A3, SLC2A6, SLC31A2, SLC8A1, SLCO3A1, SLTM, SMAP2, SMARCA2, SMARCA5, SMARCC1, SMCHD1, SMIM26, SMS, SNAP23, SNRPB2, SNRPD1, SNRPD2, SNRPE, SNX6, SOD1, SOD2, SON, SP100, SP110, SPI1, SPN, SQSTM1, SRGN, SRI, SRP14, SRP72, SRP9, SRPRA, SRRM1, SRRM2, SRSF3, SRSF4, SRSF7, SSR2, ST13, STAG2, STAT1, STAT6, STK10, STK17B, STK4, STX11, STXBP2, SUB1, SUMO1, SVIL, SWAP70, SYF2, SYNCRIP, SYNGR2, SYTL1, TACC1, TAF9, TAGAP, TAGLN2, TAOK3, TAX1BP1, TBCA, TBCB, TCEA1, TCF25, TCF7L2, TCIRG1, TCP1, TENT5A, TERF2IP, TESC, TET2, TGFB1, TGFBI, TGOLN2, THEMIS2, THOC2, THRAP3, THUMPD1, THYN1, TIMM13, TIMM17A, TIMP1, TKT, TLE5, TLN1, TMA7, TMBIM4, TMBIM6, TMEM160, TMEM167A, TMEM176A, TMEM176B, TMEM50A, TMEM59, TMF1, TMOD3, TMSB10, TMSB4X, TNF, TNFAIP2, TNFAIP3, TNFAIP6, TNFRSF14, TNFRSF1B, TNFSF10, TOMM20, TOMM22, TOMM7, TOP1, TPI1, TPM3, TPPP3, TPR, TPT1, TRA2B, TRAPPC1, TREM1, TRIM13, TRIM38, TRIP12, TRIR, TRMT112, TSC22D3, TSPO, TSTD1, TUBA1A, TUBA1B, TUBB, TUBGCP2, TUT7, TXN, TXNIP, TXNL1, TXNL4A, TYMP, TYROBP, U2SURP, UBA52, UBB, UBC, UBE2B, UBE2D1, UBE2D2, UBE2D3, UBE2J1, UBE2L3, UBE2L6, UBE2R2, UBXN1, UHMK1, UQCR10, UQCR11, UQCRB, UQCRC2, UQCRFS1, UQCRH, USP16, USP34, UTRN, VAMP2, VAMP3, VAMP5, VAMP8, VASP, VIM, VMO1, VMP1, VPS13C, VPS35, VSIR, WAC, WARS1, WASF2, WBP11, WDR11, WDR83OS, WSB1, XBP1, XIAP, XRN2, YBX1, YBX3, YME1L1, YTHDC1, YWHAH, YWHAZ, YY1, ZBTB1, ZBTB7A, ZEB2, ZFAND5, ZFC3H1, ZFP36, ZFP36L1, ZFP36L2, ZFR, ZMAT2, ZNF106, ZNF148, ZNF207, ZNF267, ZNF292, ZNF622, ZNF644, ZNF703, ZNF706, ZNF791, ZRANB2, ZYX

Column: Table_4.xlsx-MAIT_diff-gene_name
Caption: Click here for additional data file
Genes (630): ACAP1, ACTB, ACTG1, ADD3, AHNAK, AIF1, AKAP13, AKAP9, AKNA, ALOX5AP, ANKRD11, ANXA1, ANXA2, ANXA5, APRT, AQP3, ARAP2, AREG, ARF4, ARF6, ARHGDIA, ARHGDIB, ARL4A, ARL4C, ARL6IP4, ARL6IP5, ARLN, ARPC1B, ASH1L, ATF7IP, ATG2A, ATM, ATP1B3, ATP2B1, ATP5F1E, ATP5MG, ATP5MJ, ATP5MK, ATP5PF, ATP6V0E1, ATRX, B2M, B4GALT1, BAX, BCAP31, BCL2A1, BCLAF1, BDP1, BHLHE40, BIRC3, BOD1L1, BPTF, BTF3, BTG1, BTG2, C12orf57, C1orf21, CALM1, CALR, CANX, CAP1, CAPZA1, CAPZB, CAST, CCL3, CCL3L1, CCL4, CCL4L2, CCL5, CCND3, CCNI, CCNL1, CCR6, CD247, CD3D, CD3G, CD44, CD47, CD48, CD52, CD55, CD69, CD7, CD74, CD83, CD8A, CD8B, CD99, CDC42, CDC42SE2, CDKN1A, CDKN1B, CDV3, CEBPD, CEBPZ, CFAP97, CFL1, CHD1, CHD2, CHMP1B, CIRBP, CIRSR, CITED2, CKLF, CKS2, CLEC2B, CLIC1, CMC1, CMTM6, CNBP, COMMD6, COPE, COX4I1, COX5B, COX7A2, COX7C, COXFA4, CREM, CST7, CTSS, CTSW, CXCL8, CXCR4, CYBA, CYCS, CYTIP, DAZAP2, DBI, DDIT4, DDX17, DDX21, DDX24, DDX39B, DDX3X, DDX3Y, DDX5, DDX6, DEFA3, DHX36, DNAJA1, DNAJB1, DNAJB9, DUSP1, DUSP2, DYNC1H1, DYNLL1, EDF1, EEF1A1, EEF1B2, EEF1D, EEF1G, EEF2, EFHD2, EGR1, EIF2S3, EIF3A, EIF3E, EIF3G, EIF3H, EIF3K, EIF3L, EIF4A1, EIF4A2, EIF4A3, EIF4B, EIF4G2, EIF5A, ELF1, ELOB, EMB, EML4, EMP3, ENO1, EPB41, EPC1, ETS1, EVL, EZR, FAM107B, FAM177A1, FAU, FCER1G, FCGR3A, FGFBP2, FNBP1, FNBP4, FOS, FOSB, FOSL2, FTH1, FTL, FUS, FXYD5, FYB1, FYN, G0S2, GADD45B, GAPDH, GCC2, GHITM, GMFG, GNAS, GNLY, GOLGA4, GOLGB1, GPBP1, GPR183, GSPT1, GSTP1, GTF3C1, GTF3C6, GZMA, GZMB, GZMH, GZMK, GZMM, H1-10, H1-4, H2AZ1, H2BC11, H2BC21, H3-3A, H3-3B, HAX1, HBA1, HBA2, HBB, HCLS1, HCST, HERPUD1, HEXIM1, HINT1, HLA-A, HLA-B, HLA-C, HLA-DRA, HLA-DRB1, HLA-E, HMGB1, HMGN2, HNRNPA2B1, HNRNPC, HNRNPDL, HNRNPH1, HNRNPU, HP1BP3, HSP90AA1, HSP90AB1, HSP90B1, HSPA1A, HSPA1B, HSPA5, HSPA6, HSPA8, HSPB1, HSPE1, HSPH1, ID2, IDS, IER2, IER3, IER5, IFI16, IFITM2, IFITM3, IFNG, IKZF1, IL23A, IL2RG, IL32, IL7R, INTS6, IQGAP1, IRF1, ISCU, ISG15, ISG20, ITGB2, ITM2B, JAK1, JMJD1C, JUN, JUNB, JUND, KAT6B, KHDRBS1, KIF5B, KLF10, KLF2, KLF3, KLF6, KLRB1, KLRC1, KLRD1, KLRG1, KMT2A, KMT2E, LDHA, LDHB, LEPROTL1, LGALS1, LITAF, LMNA, LRRFIP1, LST1, LYAR, LYZ, MACF1, MAP1LC3B, MAP3K8, MATK, MBNL1, MBP, MCL1, MICOS10, MORF4L1, MT-ATP6, MT-CO1, MT-CO2, MT-CO3, MT-CYB, MT-ND1, MT-ND2, MT-ND3, MT-ND4, MT-ND4L, MT-ND5, MT2A, MTDH, MYADM, MYBL1, MYC, MYCBP2, MYH9, MYL12A, MYL12B, MYL6, MYLIP, MYO1F, MZT2B, N4BP2L2, NACA, NAP1L1, NCOR2, NCR3, NDUFA13, NDUFA6, NDUFB9, NDUFS5, NFE2L2, NFKBIA, NFKBIZ, NINJ1, NIPBL, NKG7, NKTR, NOP53, NOSIP, NPM1, NR4A2, NSD3, NUCLEOLIN, NXT1, OAZ1, ODF2L, OGA, OSBPL8, OSER1, PABPC1, PAIP2, PAK2, PCM1, PCSK7, PDE3B, PDE4D, PF4, PFDN5, PFN1, PHF20, PIK3R1, PIM2, PIM3, PKN2, PLAAT4, PLAC8, PLP2, PMAIP1, PNN, PNRC1, PPBP, PPIA, PPP1CB, PPP1R10, PPP1R15A, PPP2R5C, PRDX1, PRF1, PRP4K, PRR13, PRR7, PRRC2C, PSIP1, PSMB8, PSMB9, PSME2, PTGER4, PTMA, PTP4A2, PTPRC, PYHIN1, RABAC1, RACK1, RAN, RBM25, RBM3, RBM38, RBM39, RBX1, RESF1, REST, RGCC, RGS1, RGS16, RGS2, RHOH, RIPOR2, RNASET2, RNF19A, RNF213, RORA, RPAP2, RPL10, RPL10A, RPL11, RPL12, RPL13, RPL13A, RPL14, RPL15, RPL17, RPL18, RPL18A, RPL19, RPL21, RPL23, RPL23A, RPL24, RPL26, RPL27, RPL27A, RPL28, RPL29, RPL3, RPL30, RPL31, RPL32, RPL34, RPL35, RPL35A, RPL36, RPL36A, RPL36AL, RPL37, RPL38, RPL39, RPL4, RPL41, RPL5, RPL6, RPL7, RPL7A, RPL8, RPL9, RPLP0, RPLP1, RPLP2, RPS11, RPS12, RPS13, RPS14, RPS15, RPS15A, RPS16, RPS18, RPS19, RPS2, RPS20, RPS21, RPS23, RPS24, RPS25, RPS26, RPS27, RPS27A, RPS27L, RPS28, RPS29, RPS3, RPS3A, RPS4X, RPS4Y1, RPS5, RPS6, RPS7, RPS8, RPS9, RPSA, RSL24D1, RSRC2, RSRP1, RUNX3, S100A10, S100A11, S100A4, S100A6, S100A8, S100A9, S100B, S1PR4, SAMD3, SAMSN1, SAP18, SARAF, SAT1, SDF2L1, SEC61G, SELENOF, SEPTIN7, SERBP1, SERF2, SERPINB9, SERTAD1, SET, SETD2, SF1, SF3B1, SFPQ, SH3BGRL3, SKP1, SLC2A3, SLC38A1, SMC3, SMCHD1, SNRPB2, SNRPD2, SNU13, SOCS1, SOD1, SON, SPON2, SQSTM1, SRGN, SRRM1, SRRM2, SRSF3, SRSF5, SRSF7, SSR2, STK17A, STK17B, STK4, SUB1, SYF2, SYNE1, SYNE2, SYTL2, SYTL3, TAF7, TAGLN2, TAX1BP1, TBCB, TCF25, TLE4, TMA7, TMBIM6, TMEM123, TMEM258, TMEM59, TMSB10, TMSB4X, TNF, TNFAIP3, TNFRSF25, TNFSF9, TNRC6B, TOB1, TOMM7, TPM3, TPR, TPT1, TRA2A, TRA2B, TRIR, TRMT112, TSC22D3, TSPO, TSPYL2, TTC3, TUBA1A, TUBA1B, TUBA4A, TUT4, TXN, TXNIP, TYROBP, UBA52, UBB, UBC, UBE2D3, UBXN4, UCP2, UQCRB, USP15, UTRN, VPS13C, WASF2, WBP11, YBX3, YME1L1, YPEL5, YTHDC1, YWHAZ, ZC3H12A, ZC3H13, ZEB2, ZFP36, ZFP36L2, ZNF292, ZNF331, ZNF644

Column: Table_4.xlsx-Mega_diff-gene_name
Caption: Click here for additional data file
Genes (958): AAK1, ABCE1, ACRBP, ACTB, ACTG1, ACTN1, ADAR, ADD3, ADIPOR1, AHNAK, AKAP19, AKAP9, AKIRIN2, ALKBH7, ALOX5AP, AMD1, ANAPC11, ANAPC16, ANAPC5, ANKRD11, ANKRD12, ANKRD44, ANP32B, ANP32E, ANXA1, ANXA5, AREG, ARF1, ARF4, ARF6, ARGLU1, ARHGAP18, ARHGDIB, ARID4B, ARID5B, ARL4A, ARL4C, ARL6IP1, ARL6IP4, ARL6IP5, ARPC1B, ARPC2, ARPC3, ARPC4, ARPC5, ARPC5L, ARRDC2, ASAH1, ASH1L, ATF4, ATF7IP, ATF7IP2, ATM, ATP2B1, ATP5F1A, ATP5F1D, ATP5F1E, ATP5MC2, ATP5MG, ATP5MJ, ATP5PO, ATP6AP2, ATP6V0B, ATP6V0E1, ATRX, AURKAIP1, B2M, BAX, BAZ1A, BBLN, BCAS2, BCLAF1, BDP1, BEX3, BHLHE40, BIN2, BIRC3, BNIP2, BNIP3L, BPTF, BRD2, BTF3, BTG1, BTG2, BTN3A2, C11orf58, C12orf57, C16orf54, C19orf33, C19orf53, C1orf56, CA2, CACYBP, CALM1, CALM3, CAMK4, CAP1, CAPN1, CAPZA2, CARD19, CASP1, CASP3, CASP4, CAST, CAVIN2, CCDC59, CCL3, CCL3L1, CCL4, CCL4L2, CCL5, CCND3, CCNG1, CCNI, CCNL1, CCR7, CCSER2, CD226, CD247, CD37, CD3D, CD44, CD47, CD48, CD52, CD53, CD55, CD63, CD68, CD69, CD7, CD74, CD83, CD8A, CD9, CD99, CDC42, CDC42SE1, CDC42SE2, CDK12, CDKN1A, CDKN2D, CDV3, CEBPB, CEMIP2, CENPC, CEP85L, CFAP20, CFL1, CHD6, CHD9, CHMP1B, CHMP3, CIRBP, CITED2, CLDN5, CLEC1B, CLEC2B, CLEC2D, CLIC1, CLINT1, CLTA, CLU, CMC1, CMIP, CMPK1, CMTM5, CMTM6, CNST, CNTRL, COMMD6, CORO1A, COTL1, COX4I1, COX6A1, COX6B1, COX7A2, COX7C, COXFA4, CRBN, CREM, CSKMT, CST3, CST7, CSTB, CTSA, CTSS, CTSW, CTTN, CWC15, CWF19L2, CXCR4, CYBA, CYCS, CYLD, CYTIP, DAB2, DAPP1, DBF4, DBI, DCTN3, DDIT3, DDIT4, DDX17, DDX21, DDX24, DDX39B, DDX3X, DDX3Y, DDX6, DEFA3, DEK, DGKD, DHX36, DHX9, DMTN, DNAJA1, DNAJB1, DNAJB6, DNMT1, DOK2, DSTN, DUSP1, DUSP2, DYNC1H1, DYNLL1, EDF1, EEF1A1, EEF1B2, EEF1D, EEF1G, EEF2, EID1, EIF1, EIF1B, EIF2AK1, EIF3A, EIF3E, EIF3F, EIF3K, EIF3L, EIF4A1, EIF4A2, EIF4B, EIF4E, EIF4G2, EIF5, EIF5A, ELF1, EMB, EMC3, EML4, EMP3, ENDOD1, ENKUR, EPB41, EPC1, ERP29, ESAM, ETFA, ETS1, EVI2B, F13A1, F2R, FAM107B, FAM110A, FAM177A1, FAU, FAXDC2, FBL, FCER1G, FCGR3A, FCN1, FERMT3, FGFBP2, FKBP11, FNBP1, FNBP4, FOS, FOSB, FOSL2, FOXP1, FTH1, FTL, FUS, FXYD5, FYB1, G0S2, G3BP2, GABARAP, GADD45A, GADD45B, GAPDH, GCC2, GFI1B, GIMAP7, GLIPR1, GMFG, GMPR, GNAS, GNB2, GNG11, GNG2, GNLY, GOLGB1, GP9, GPBP1, GPR18, GPR65, GPX4, GRAP2, GRB2, GSPT1, GSTK1, GSTO1, GSTP1, GTF2B, GUK1, GYPC, GZMA, GZMB, GZMH, GZMK, GZMM, H1-10, H1-2, H2AC25, H2AC6, H2AJ, H2AX, H2BC11, H3-3A, H3-3B, H3C10, H4C3, HACD4, HBA1, HBA2, HBB, HERPUD1, HEXIM1, HLA-A, HLA-B, HLA-C, HLA-DPA1, HLA-DPB1, HLA-DQB1, HLA-DRA, HLA-DRB1, HLA-E, HMGB1, HMGB2, HMGN1, HNRNPA0, HNRNPA1, HNRNPA2B1, HNRNPA3, HNRNPC, HNRNPD, HNRNPDL, HNRNPH1, HNRNPK, HNRNPU, HOPX, HP1BP3, HSH2D, HSP90AA1, HSP90AB1, HSP90B1, HSPA1A, HSPA1B, HSPA6, HSPB1, ICAM2, ICAM3, ID2, IDS, IER2, IER5, IFI16, IFITM1, IFITM2, IFITM3, IFNG, IFNGR1, IFRD1, IGFBP2, IK, IKZF1, IL2RG, IL32, IL7R, ILK, IRF1, ISG15, ITGA2B, ITGA4, ITGB1, ITGB2, ITGB3, ITM2A, JAK1, JMJD1C, JUN, JUNB, JUND, KAT6A, KHDRBS1, KIF2A, KLF2, KLF3, KLF6, KLRB1, KLRD1, KLRF1, KMT2A, KMT2E, KPNA2, KTN1, LAIR2, LAMTOR1, LAPTM5, LARS1, LAT, LCN2, LCP1, LDHA, LDHB, LDLRAP1, LEPROT, LEPROTL1, LGALS1, LIMD2, LIMS1, LITAF, LMAN2, LMNA, LSM5, LSM8, LST1, LTB, LY6E, LYL1, LYN, LYPLAL1, LYZ, MACF1, MACROH2A1, MAGED2, MANF, MAP2K3, MAP3K7CL, MAPRE1, MAX, MBNL1, MBP, MCL1, MCUB, MCUR1, MDM4, MGAT4A, MGLL, MIF, MKRN1, MMD, MOB1A, MOB2, MORF4L1, MPIG6B, MPP1, MT-ATP6, MT-CO1, MT-CO2, MT-CO3, MT-CYB, MT-ND1, MT-ND2, MT-ND3, MT-ND4, MT-ND4L, MT-ND5, MT1X, MT2A, MTDH, MTPN, MYADM, MYBL1, MYH9, MYL12A, MYL12B, MYL9, MZT2A, MZT2B, N4BP2L2, NACA, NAP1L1, NCOA4, NCOR1, NCOR2, NDFIP1, NDUFA1, NDUFA12, NDUFA2, NDUFA6, NDUFB10, NDUFB11, NDUFB2, NDUFS5, NDUFS6, NEDD8, NENF, NFE2L2, NFKBIA, NINJ1, NKTR, NOP53, NOP56, NOSIP, NPM1, NR4A2, NRGN, NSA2, NSD3, NSMCE3, NT5C, NT5C3A, NUB1, NUCKS1, NUCLEOLIN, NUTF2, NXT1, OAZ1, ODC1, OST4, P2RY10, PABPC1, PAFAH1B1, PAK2, PAPOLA, PARK7, PARVB, PASK, PAXX, PCBP2, PCGF5, PCM1, PCMTD1, PCSK7, PDCD10, PDE3B, PDIA3, PDLIM1, PDZK1IP1, PEBP1, PF4, PFDN5, PFN1, PGRMC1, PHF3, PHIP, PIK3IP1, PIK3R1, PIM1, PIM3, PIP4K2A, PKM, PLAAT4, PLAC8, PLEK, PLEKHO1, PLP2, PMAIP1, PNISR, PNN, PNRC1, POLR1D, POLR2L, POMP, PPA1, PPBP, PPDPF, PPIA, PPIB, PPIG, PPM1A, PPP1R10, PPP1R12A, PPP1R15A, PPP1R18, PPP1R2, PPP2R5C, PRDM1, PRDX6, PRF1, PRKAR2B, PRP4K, PRPF38B, PRPF40A, PRRC2C, PSAP, PSIP1, PSMA7, PSMB9, PSME1, PTCRA, PTGER4, PTGS1, PTMA, PTP4A1, PTP4A2, PTPN18, PTPRC, PYHIN1, R3HDM4, RAB11A, RAB1A, RAB27B, RAB32, RAB37, RAB4A, RAC1, RAC2, RACK1, RAN, RAP1A, RAP1B, RASA2, RASGRP2, RBBP6, RBM25, RBM3, RBM38, RBM39, RBMS1, RBX1, RCAN3, RDH11, REL, REV3L, RGCC, RGS1, RGS10, RGS18, RGS2, RHOA, RHOG, RHOH, RIOK3, RIPOR2, RNASET2, RNF11, RNF125, RNF19A, RNF213, RNMT, ROCK1, RORA, RPL10, RPL10A, RPL11, RPL12, RPL13, RPL13A, RPL14, RPL15, RPL17, RPL18, RPL18A, RPL19, RPL21, RPL22, RPL22L1, RPL23, RPL23A, RPL26, RPL27, RPL27A, RPL28, RPL29, RPL3, RPL30, RPL31, RPL32, RPL34, RPL35, RPL35A, RPL36, RPL36A, RPL36AL, RPL37, RPL37A, RPL38, RPL39, RPL41, RPL5, RPL6, RPL7, RPL7A, RPL8, RPL9, RPLP0, RPLP1, RPLP2, RPS10, RPS11, RPS12, RPS13, RPS14, RPS15, RPS15A, RPS16, RPS17, RPS18, RPS19, RPS2, RPS20, RPS21, RPS23, RPS24, RPS25, RPS26, RPS27, RPS27A, RPS28, RPS29, RPS3, RPS3A, RPS4X, RPS4Y1, RPS5, RPS6, RPS7, RPS8, RPSA, RRBP1, RSL1D1, RSRC2, RSRP1, RSU1, RTN4, RTRAF, RUFY1, RWDD1, S100A10, S100A11, S100A4, S100A6, S100A8, S100A9, S1PR4, S1PR5, SARAF, SAT1, SBDS, SCAF11, SCP2, SEC61G, SEC62, SECISBP2, SELENOF, SELENOH, SELENOW, SELL, SEPTIN1, SEPTIN6, SEPTIN7, SERF2, SERP1, SERPINB1, SERPINB9, SERTAD1, SF1, SF3B1, SFPQ, SH3BGRL3, SHOC2, SIAH2, SIRAL2, SLA2, SLC25A5, SLC25A6, SLC2A3, SLC38A1, SLC40A1, SMARCA5, SMC3, SMCHD1, SMDT1, SMIM3, SMOX, SNAP23, SNCA, SNN, SNRK, SNRPB2, SNRPD2, SNRPG, SNW1, SNX2, SOCS1, SOD2, SON, SORL1, SP100, SPCS1, SPCS2, SPINT2, SPN, SPON2, SQSTM1, SREK1, SRGN, SRI, SRRM1, SRRM2, SRSF10, SRSF3, SRSF5, SRSF7, SSR2, SSR4, ST13, STAT3, STK17A, STK4, STOM, STX11, STXBP2, SUB1, SUMO2, SUN2, SVIP, SYMPK, SYNE2, TACC3, TAF1D, TAF7, TAGAP, TAGLN2, TALDO1, TAOK3, TAX1BP1, TBCA, TBPL1, TC2N, TCEA1, TCF25, TCF7, TECR, TENT5C, TERF2IP, TGFB1, TGFBR2, THUMPD1, TIMP1, TLE4, TLE5, TLK1, TLN1, TMA7, TMBIM1, TMBIM6, TMEM123, TMEM140, TMEM219, TMEM258, TMEM40, TMEM50A, TMEM59, TMEM91, TMOD3, TMSB10, TMSB4X, TNFAIP3, TNFAIP8, TNFRSF1B, TNRC6B, TOMM20, TOMM7, TOP1, TPI1, TPM1, TPM3, TPM4, TPR, TPST2, TPT1, TRA2A, TRA2B, TRAF3IP3, TRAM1, TRAPPC1, TRAPPC2, TREML1, TRMT112, TSC22D1, TSC22D3, TSHZ2, TSLIG1, TSPAN32, TSPYL2, TTC3, TUBA1A, TUBA1B, TUBA1C, TUBA4A, TUBB1, TUBB4B, TXN, TXNIP, TYROBP, UBAC2, UBB, UBC, UBE2D3, UBE2F, UBL5, UBXN1, UCP2, UQCRB, UQCRH, USF2, USP15, USP34, USP36, UTRN, VAMP2, VAPA, VCL, VDAC3, VIM, VPS13C, WASF2, WBP11, WDR1, XBP1, XCL2, XPNPEP1, XRCC6, XRN2, YBX1, YME1L1, YPEL5, YTHDC1, YWHAH, YWHAZ, ZBTB1, ZC3H15, ZC3HAV1, ZCCHC17, ZFAND2B, ZFP36, ZFP36L2, ZNF267, ZNF292, ZNF331, ZNF644, ZYX
